Gene lists read by software from the paper's tables and supplementary files (Rummagene). Names were converted to human gene symbols, whatever the organism studied; row order is not kept.

Genes (10): ISG15, CCNA2, IFIT1, STAT1, IRF7, RSAD2, MX1, IFIT3, IFIT2, CDC25A
Column: biomolecules-12-00690.nxml--Symbol
Caption: As shown in **Table 4**  List of nodes with high-ranking scoresRSAD2IFIT1ISG15MX1CDC25AIFIT3STAT1CCNA2IFIT2IRF7

Paper: PMC9138873
